Source: Rummagene, which extracts columns of genes from supplementary tables. Genes are given as human symbols even where the study used another organism, and not in the table's order.

Genes (26): CDC42 ATM FOXF2 BMI1 SNX1 SIRT1 SPHK1 SMAD4 PTEN APC RAF1 VIM RAP1B STAT3 BCL2 ONECUT2 NOTCH3 PIK3CA KLF4 MTOR KRAS FGFR1 FAS SOX2 DNMT1 RASA1
Column: BMRI2017-7354260.nxml--Verified_targets
Caption: CRC cells to conventional chemotherapy agents such as 5-FU, oxaliplatin, or irinotecan is ample (**Table 4**)  miRNAs involved in chemoresistance in colorectal cancer treatmentsRAS, cyclin D, c-Myc, E2F, cytochrome cBIMSFPQ, MYBL2BNIP2APAF-1?HDACTYMS, DHFRATMCDKNIA (p21)BTG1SIRT1, E2F3, KIT, LDHAPKM2BCL2, TYMS, E2F3RFFLNOTCH1ZEB1BCL2, NFKB, ERK5, IGF1RFLI-1, RAD18FOXM1FOXO3HOXA7, HOXB8, HOXC8, HOXD8EMT-related genesTYMSHMGA2ADAM17ABCC2ABCC1IGF1RABCG2, ELAVL1 (HuR)BCL2IL1APHLPP1ARHGAP5, ST5, DOCK3, TOB1, PIK3R1KRASEGFR, RAF1, ERK1/2, AKT

Genes (22): BCL2 HMGA2 HDAC9 ZEB1 PHLPP1 KRAS PKM BNIP2 TYMS ATM BCL2L11 APAF1 FOXM1 BTG1 ABCC1 RFFL NOTCH1 FOXO3 ADAM17 IL1A ABCC2 IGF1R
Column: BMRI2017-7354260.nxml--Verified_targets_in_CRC

Paper: PMC5442347
